Source: Rummagene, which extracts columns of genes from supplementary tables. Genes are given as human symbols even where the study used another organism, and not in the table's order.

Genes (21): ABLIM2 ALPK3 BIN1 FHOD1 GOLGA4 LDB3 LIMCH1 MAP4K4 MBNL1 MBNL2 MYOM1 NCOR2 NFIX OPA1 PDLIM3 PDLIM5 PHKA1 SOS1 SPEG UBE2D3 VEGFA
Column: pone.0093983.s013.xlsx-Tab_S4-Unnamed_0
Caption: our screening had previously described as deregulated either in DM1 or DM2 or both (**Table S4**)  Previously described DM-AS events predicted by EAA analysis.(XLSX)  Click here for additional data file

Genes (11): CAMK2G DNMT3L ERI2 LAMC2 LIMCH1 MBOAT7 NDUFV3 PDLIM3 PDP1 PHKA1 RHPN1
Column: pone.0093983.s010.xlsx-Tab_S1-Unnamed_0
Caption: Real Time PCR System (Applied Biosystems). cDNAs were amplified using specific primers indicated in **Table S1**  Primers sequences.(XLSX)  Click here for additional data file

Paper: PMC3983107
